Gene lists read by software from the paper's tables and supplementary files (Rummagene). Names were converted to human gene symbols, whatever the organism studied; row order is not kept.

Genes (24): ALS2, ANG, ANXA11, C9orf72, CCNF, CHCHD10, CYLD, FIG4, FUS, HNRNPA1, MATR3, OPTN, PFN1, SETX, SIGMAR1, SOD1, SPG11, SQSTM1, TARDBP, TBK1, TIA1, TUBA4A, UBQLN2, VAPB
Column: 10038_2022_Article_1055.nxml--ALS_type
Caption: In 20**1**  Updated list of ALS causative and modifying genes [24, 25, 327]ALS1ALS2ALS3ALS4ALS5ALS6ALS7ALS8ALS9ALS10ALS11ALS12ALS13#ALS14/FTDALS6ALS15ALS16ALS17/FTDALS7ALS18ALS19ALS20ALS21ALS22ALS23ALS24#ALS25#ALS26FTDALS1FTDALS2FTDALS3FTDALS4FTDALS5FTDALS8NA#

Paper: PMC9968660
